Paper: PMC9019860
Source: Rummagene, which extracts columns of genes from supplementary tables. Genes are given as human symbols even where the study used another organism, and not in the table's order.

Column: ol-23-06-13294.nxml--Primary_antibody
Caption: the expression of p21, p27, CDK2, and pRb. The antibodies used are listed in **Table I**  List of Primary AntibodiesFTLp21p27CDK2pRbGAPDH
Genes (5): TCEAL1, FTL, CDK2, RB1, GAPDH
